Paper: PMC11260138
Gene lists read by software from the paper's tables and supplementary files (Rummagene). Names were converted to human gene symbols, whatever the organism studied; row order is not kept.

Column: pnas.2404349121.sapp.pdf-0-Table_S1_Differentially_expressed_genes_in_dendritic_cells_with_luciferase_control_knockdown_effect_of_HIV-1-GFP_vs_minimal_HIV-1_vector
Genes (28): APOBEC3A, APOBEC3B, APOBEC3D, AXL, CCL8, CMPK2, CXCL10, CXCL11, FAM47E-STBD1, GAREM1, GCH1, HES4, IFI27, IFI44L, IFIT1, IFIT2, IFIT3, IFITM1, IFITM3, ISG15, ISG20, MX1, NEXN, NTNG2, RSAD2, TNFSF10, USP18, ZBP1

Column: pnas.2404349121.sapp.pdf-1-HSH2D
Genes (27): AIM2, BATF2, CCL3L1, CD38, DSP, EPSTI1, GBP4, HAPLN3, HELZ2, HERC5, HESX1, IFI44, IGFBP4, IL15RA, IL27, MFAP5, MX2, OAS3, OASL, OTOF, PLSCR1, RIGI, SIGLEC1, STAP1, TLR3, TMEM52B, TRIM31

Column: pnas.2404349121.sapp.pdf-2-AL357054_4
Genes (26): ABTB2, CCL7, CD69, CMYA5, DDX60, DDX60L, GBP1, GMPR, HERC6, IFI6, IFIH1, IGF2BP3, IL15, IRF7, LYSMD2, NT5C3A, OAS2, P2RY6, SAMD9, SAMD9L, SCIN, SDS, SELL, SP140, STIMATE, TMEM229B

Column: pnas.2404349121.sapp.pdf-3-HMCN1
Genes (23): ATP10A, CDKN2D, CYP19A1, EIF2AK2, GPBAR1, HIVEP2, IDO1, IFI35, IFITM2, MVB12B, NCF1, PARP9, PDE4B, PMAIP1, RTP4, SECTM1, SERPING1, SP110, TAP1, TNF, TRIM22, TRIM5, XAF1

Column: pnas.2404349121.sapp.pdf-4-APOBEC3F
Genes (22): APOBEC3G, AZIN2, CCL2, CCL5, CFB, DHX58, FPR2, GBP5, ITIH4, KITLG, LAMP3, LGALS2, LILRA5, PLAAT4, PPM1K, PTGIR, RABGAP1L, SLFN12L, STAT1, TESPA1, TOR1B, VAMP5

Column: pnas.2404349121.sapp.pdf-5-HPSE
Genes (30): ANXA2R, APOL1, APOL6, BIRC3, BST2, CD1D, ENDOD1, EPHB2, GRIN3A, H4C14, H4C15, IRF1, LAP3, LGALS3BP, LRG1, MDK, MLXIPL, NAMPT, NLRC5, OLR1, PARP10, PARP14, PLEKHN1, PNPT1, PSMB9, SLFN5, TRIM21, TRIM69, UBE2L6, ZNF618

Column: pnas.2404349121.sapp.pdf-6-MT2A
Genes (23): APOL3, BRIP1, CCDC7, COXFA4L3, CSRNP1, FPGT-TNNI3K, FXYD6, GDF15, H4C8, HDX, IFIT5, ITGB7, KIAA1958, LAMA5, NMI, PHACTR4, PML, RNF213, SLC18B1, STAT2, TLR7, TRANK1, ZNF442

Column: pnas.2404349121.sapp.pdf-7-SLC22A4
Genes (26): ACSM5, AEN, ALS2CL, CMTR1, DTX3L, EXT1, H2BC21, HLA-F, MASTL, NFIX, NFKBIZ, OPTN, PI4K2B, RIPOR2, RUBCN, SHFL, SLAMF7, SLC39A14, SP140L, SPAG1, TAGAP, TAP2, TCF4, TDRD7, TMPRSS13, TNFRSF10C

Column: pnas.2404349121.sapp.pdf-8-GRAMD1B
Genes (22): BLZF1, C17orf67, C1R, CCL3, CD80, CIMAP1B, CNP, DYNLT1, ENTPD5, GTPBP1, H2AC19, HSD11B1, KIAA1671, MYO7B, OAS1, PIWIL4, SHISA5, SLC25A28, SPATS2L, STAG3, TNFSF13B, UBE2S

Column: pnas.2404349121.sapp.pdf-9-FBXO6
Genes (29): ADAR, ADRB2, C1GALT1, CARD16, CASZ1, CCL4, CD274, CGAS, GBP3, GPR180, IFI16, IL4I1, JADE2, KIAA1755, LRRC32, LRRCC1, LY6E, MACC1, MYH3, PGAP1, PRDM11, PSME2, RAB37, RTCB, SAT1, SPHK1, UBA7, ZMYND15, ZNF107

Column: pnas.2404349121.sapp.pdf-10-CBR1
Genes (23): BAHCC1, C4orf33, DUSP5, GIMAP6, IL12RB1, LILRB1, MYD88, NCOA7, NUB1, PABIR3, PHF11, PHLDA2, RNF19B, SCLT1, SLC1A4, SMAD3, STX11, TASL, TENT5A, TLN2, TRIM25, TYMP, ZNFX1

Column: pnas.2404349121.sapp.pdf-11-TRIM56
Genes (27): AGRN, ANGPTL4, BACE2, BLNK, BTN3A3, C3AR1, CALHM6, CD40, CENPN, FUT4, KPNA5, LILRB4, MT1X, NRIP1, PARP12, PLAAT3, RUMY2, SAMD4A, SRGAP2C, SSB, STAC3, STARD4, SUSD3, SWT1, SYNE2, TMEM268, ZNF546

Column: pnas.2404349121.sapp.pdf-12-FAM225A
Genes (28): ASPHD2, BCL2L13, BRCA2, C1S, CCDC88C, CYSLTR1, F3, FKRP, GIMAP2, HSPA1A, HSPA1B, HYLS1, JUP, METTL4, MRPL40, NAPA, PANX1, PCGF5, RBCK1, RGL1, RIMKLB, RORA, RUMY1, SKIL, SNN, SRGAP2, WARS1, ZFAND4

Column: pnas.2404349121.sapp.pdf-13-H2BC5
Genes (28): AKAP7, ARHGAP11B, ARHGAP27, ARMH1, CAMK1G, CASP1, ENPP2, GSTT2B, HEG1, IRAK2, JAK3, LRRC37A3, MNDA, MTMR11, NADK, ORAI2, PARP15, POLR1B, PSMB8, RAD9A, RASGEF1B, SDSL, SLFN12, TRIM26, TTC38, UNC93B1, ZBED1, ZC3H12D

Column: pnas.2404349121.sapp.pdf-14-IRF9
Genes (27): ADAM12, ASPNAT, ATF3, CDC73, CDYL2, CHMP5, CXCR2, DIXDC1, DPCD, FMO5, FSCN1, GBP2, H2AC6, KLF4, LINS1, MOV10, PPA1, RARG, SCARB2, SCO2, SIGLEC8, SLC25A23, SLC41A2, SP100, SSBP2, STAT4, ZC3H12C

Column: pnas.2404349121.sapp.pdf-15-KANTR
Genes (25): APBA1, BCL11A, CD28, CENPP, CRB2, CYGB, DACT1, DNAL1, ENHO, IER3, KRT79, MID1IP1, NFE2, OBSL1, ORC6, PADI2, PCARE, PPBP, PRKAR2B, SPACA9, ST8SIA6, STK39, TMEM45B, WNT5B, YPEL3

Column: pnas.2404349121.sapp.pdf-16-CXCR1
Genes (26): ABLIM1, ADAMTS15, ADGRB2, ANLN, ASF1B, CACNB4, CCL28, CENPU, CHTF18, ERVFRD-1, GINS4, HYCC1, IL22RA2, IRS2, MBOAT2, MFSD6L, MYORG, PDE2A, PPM1H, RAB33A, RIMBP3B, SESN3, SMAD6, SRGAP1, TCHH, TDRD9

Column: pnas.2404349121.sapp.pdf-17-KBTBD11
Genes (21): ADGRG6, AHNAK2, CCDC80, CSGALNACT1, DUOX1, E2F1, GASK1A, IGSF3, KIAA1614, MKI67, NPHP1, PEG3, SDC1, SLC16A10, SLC18A2, SLX1B, TACSTD2, TFAP4, TMEM154, TTC28, ZNF835

Column: pnas.2404349121.sapp.pdf-19-RNF144A
Genes (23): ABTB2, ACTL6A, ANGPTL4, APOBEC3F, ARMH1, CCL5, DDX60L, EIF2AK2, FCN1, FHIT, GCOM1, GMPR, GSTM3, IFI6, IL15RA, MBOAT2, MTMR11, OLR1, PLSCR1, SLC12A8, SP140, THAP9, XAF1
